Paper: PMC7581038
Source: Rummagene, which extracts columns of genes from supplementary tables. Genes are given as human symbols even where the study used another organism, and not in the table's order.

Column: medi-99-e22974-s001.docx-0-Unnamed_1
Caption: Supplemental Digital Content
Genes (10): APOB CXCL8 DNAJC17 ERCC6 FGG FN1 GTF2H3 PROC TFPI TRMT6

Column: medi-99-e22974-s001.docx-0-Unnamed_2
Caption: Supplemental Digital Content
Genes (10): APOA1 APOB CDH2 CXCL8 F2 FGG FN1 HP SERPINA1 SERPINC1

Column: medi-99-e22974-s001.docx-0-Method
Caption: Supplemental Digital Content
Genes (10): APOH COL4A2 COL5A2 COL6A3 HPX ITIH2 PROC SCG3 THBS2 UGT2B10

Column: medi-99-e22974-s001.docx-0-Unnamed_4
Caption: Supplemental Digital Content
Genes (10): APCS CFI F2 PDGFRA PROC RAPGEF1 RHOQ SAA1 SERPINC1 TFPI

Column: medi-99-e22974-s001.docx-0-Unnamed_5
Caption: Supplemental Digital Content
Genes (10): APOA1 APOB F2 FGG FN1 ITIH2 ORM1 SERPINA1 SERPINC1 VCAN

Column: medi-99-e22974-s001.docx-0-Unnamed_6
Caption: Supplemental Digital Content
Genes (11): APOA1 APOB CDH2 FGG FN1 ITIH2 MCC PROC SERPINA1 SERPINC1 VCAN

Column: medi-99-e22974-s001.docx-0-Unnamed_7
Caption: Supplemental Digital Content
Genes (10): APOA1 APOB COL1A1 F2 FGG FN1 ITIH2 SERPINA1 SERPINC1 VCAN
